Paper: PMC8977277
Gene lists read by software from the paper's tables and supplementary files (Rummagene). Names were converted to human gene symbols, whatever the organism studied; row order is not kept.

Column: CJP2-8-279-s003.xlsx-S5A-Gene_symbol
Caption: Table S5. Genes significantly differentially expressed between sample groups and functional categories enriched in each of the groups  Click here for additional data file
Genes (2116): A2ML1, AADAT, ABCA12, ABCA8, ABCB1, ABCC3, ABCC4, ABCD3, ABHD12, ABHD2, ABI2, ABLIM2, ACAA1, ACACB, ACADM, ACADSB, ACBD5, ACBD7, ACCSL, ACER1, ACER2, ACOX1, ACOX3, ACOXL, ACP5, ACP6, ACSF2, ACSL5, ACSM3, ACSS1, ACTC1, ACTN1, ACTN3, ACTR3B, ACTR3C, ACTR8, ACYP2, ADA, ADAM10, ADAM12, ADAMTS12, ADAMTS14, ADAMTS15, ADAMTS16, ADAMTS2, ADAMTS6, ADAMTSL4, ADAMTSL5, ADCY7, ADD1, ADGRE1, ADGRE2, ADGRF1, ADGRF5, ADGRG3, ADGRG6, ADGRL4, ADI1, ADM, AEN, AFAP1, AFF1, AGL, AGMAT, AGPAT3, AGPAT4, AGR2, AGTRAP, AHCYL1, AHDC1, AHNAK, AHNAK2, AHR, AJUBA, AK9, AKAP1, AKAP7, ALAS1, ALKAL1, ALOX12B, ALOX5, ALOXE3, AMACR, AMIGO2, AMMECR1, AMOTL1, AMPD3, AMPH, ANGEL2, ANKMY2, ANKRA2, ANKRD27, ANKRD40, ANP32A, ANP32D, ANXA1, ANXA11, ANXA2, ANXA3, AP1AR, AP1B1, APH1B, APOA1, APOBEC3F, APOL4, AR, ARFGEF1, ARFGEF3, ARFIP1, ARFRP1, ARG2, ARHGAP10, ARHGAP12, ARHGAP20, ARHGAP42, ARHGDIB, ARHGEF1, ARHGEF10L, ARHGEF37, ARHGEF4, ARHGEF6, ARL1, ARL3, ARL4C, ARL4D, ARL6, ARL6IP1, ARL6IP5, ARNT2, ARPC5L, ARRB1, ARSA, ARSD, ARSI, ARSJ, ASAH1, ASB13, ASIC1, ASTL, ATAD3B, ATF3, ATF6, ATG9B, ATOSA, ATP1B3, ATP5F1E, ATP5MGL, ATP6V0D2, ATP8B1, ATPAF1, ATXN1, ATXN10, AVEN, B3GALNT1, B3GNT3, B3GNT5, B4GALNT1, B4GALNT3, B4GALT2, B4GALT3, B4GALT4, BACH2, BAG3, BAIAP2, BAK1, BAMBI, BANK1, BARX2, BATF, BBOX1, BBS1, BCAS1, BCAS2, BCAT2, BCKDHB, BCL11A, BCL11B, BCL3, BCO2, BDH2, BDKRB1, BDKRB2, BEX4, BGN, BHLHE40, BHLHE41, BHMT, BICD2, BID, BLOC1S5, BLTP1, BMAL2, BMP1, BMP3, BMP5, BMPER, BMPR1B, BNC1, BNC2, BOP1, BPIFA3, BPIFC, BPNT1, BRAF, BRK1, BSND, BTBD16, BTBD8, BTC, BTD, BTG2, BTG3, BUD13, C1GALT1C1, C1QTNF1, C1QTNF12, C1R, C1S, C2CD2, C2CD4D, C5AR2, CA11, CAB39L, CACNA1D, CADPS2, CALB2, CALD1, CALHM3, CALML3, CALML5, CAMK2N1, CAP2, CAPN2, CAPN5, CAPS, CARD10, CARD11, CARD18, CASD1, CASP1, CASP3, CASP4, CASP5, CASP6, CATSPERQ, CAV1, CAV2, CAVIN1, CAVIN3, CBR4, CBX6, CCDC121, CCDC125, CCDC169, CCDC174, CCDC71L, CCDC80, CCDC85C, CCDC90B, CCL24, CCL26, CCM2, CCN4, CCNG1, CCNG2, CCNJ, CCNY, CCSER1, CD101, CD109, CD164L2, CD2AP, CD300A, CD34, CD44, CD46, CD63, CD7, CD82, CD96, CDA, CDC14A, CDC14B, CDC25B, CDC26, CDC42EP1, CDCA4, CDCA7L, CDCP1, CDH26, CDH3, CDH6, CDHR1, CDIP1, CDK5R1, CDK5RAP3, CDK6, CDKN1A, CDKN1B, CDR2, CDS2, CDSN, CEACAM19, CEBPB, CEBPD, CELSR1, CELSR2, CEMIP2, CENPC, CENPW, CEP120, CEP290, CEP70, CERCAM, CERS2, CERS3, CERS4, CFAP44, CGGBP1, CGN, CHD6, CHKA, CHMP2B, CHPF, CHPT1, CHRDL2, CHST11, CHST15, CHSY1, CHSY3, CIDEB, CIRBP, CLCA2, CLCC1, CLCN3, CLDN23, CLEC14A, CLEC17A, CLEC7A, CLIC3, CLIC4, CLIP4, CLSTN3, CLTB, CLTCL1, CMKLR2, CMTM4, CMTM6, CMTM7, CMYA5, CNFN, CNGA1, CNGB1, CNN2, CNNM3, CNTN1, CNTN3, CNTNAP3, COA5, COIL, COL10A1, COL11A1, COL12A1, COL16A1, COL1A1, COL1A2, COL2A1, COL5A1, COL5A2, COL6A1, COL6A2, COL6A3, COL7A1, COLGALT1, COMMD3, COMMD7, COP1, COPZ2, CORO1C, CORO6, COX18, COX5A, CPA4, CPEB2, CPNE8, CPXM1, CRAT, CRBN, CRCT1, CREBL2, CRLS1, CRNN, CROT, CRYAB, CSPG4, CST6, CTHRC1, CTNNBIP1, CTPS1, CTPS2, CTRL, CTSE, CTSH, CTSK, CTSV, CUX1, CXCL1, CXCL2, CXCL8, CYB5A, CYB5B, CYFIP2, CYP20A1, CYP26B1, CYP27C1, CYP2J2, CYP3A5, CYP4B1, CYP4F12, CYP4V2, CYSTM1, CYTH3, CYYR1, DAP, DAPK1, DCBLD1, DCBLD2, DCTPP1, DCUN1D3, DCXR, DDAH1, DDX19B, DECR1, DEFB124, DEGS1, DENND1A, DENND2B, DENND2C, DENND2D, DENND4C, DEPDC7, DERA, DES, DET1, DGAT2, DGKE, DHRS1, DHRS11, DHRS2, DHRS9, DHX40, DIAPH2, DIO2, DIPK1A, DIS3L, DISP1, DIXDC1, DLC1, DLG3, DLK2, DLL1, DLX3, DNAH17, DNAJA4, DNAJB5, DNAJB6, DNAJC19, DNASE1L3, DNM1, DNMT3A, DPY19L3, DRAM2, DRP2, DSC1, DSC2, DSC3, DSG1, DSG3, DSP, DTX4, DUSP1, DUSP14, DUSP16, DUSP4, DUSP7, DUSP8, DYNC2LI1, DYNLL2, DYRK3, DZIP3, E2F5, EBLN1, ECHS1, ECM1, ECSCR, EDARADD, EDNRB, EEF1E1, EFCAB11, EFCAB13, EFCAB14, EFEMP1, EFNA3, EFNB1, EGFR, EGR1, EGR3, EHBP1L1, EHD1, EHD2, EHD3, EIF2AK3, EIF3B, EIF5A2, ELANE, ELAPOR2, ELF3, ELF5, ELK3, ELL2, ELL3, ELMOD2, ELOVL6, EMCN, EMP1, EMP3, ENAH, ENDOD1, ENDOU, ENPP2, ENPP4, ENPP5, EOGT, EPB41, EPB41L1, EPB41L4A, EPC1, EPCAM, EPGN, EPHB3, EPHB4, EPHX4, EPM2AIP1, EPS8, EPS8L1, ERBB3, ERC1, ERF, ERLN, ERMP1, ERP27, ERP29, ESAM, ETFA, ETNK1, ETV3, EVA1A, EXOC4, EXOC6, EXOC7, EXOG, EXT1, F2RL1, F3, FA2H, FABP5, FAM110B, FAM13A, FAM13B, FAM162B, FAM167A, FAM171B, FAM174B, FAM180A, FAM187B, FAM20B, FAM20C, FAM219B, FAM221A, FAM3B, FAM43A, FANCE, FANCL, FAP, FAR2, FARP1, FAT2, FBLN1, FBLN2, FBN1, FBP1, FBXL14, FBXL18, FBXO21, FBXO32, FBXO46, FCGR2A, FCGR2C, FDFT1, FGD3, FGD6, FGFBP1, FHL1, FHL3, FIBIN, FIG4, FIP1L1, FLNA, FLNC, FLOT2, FLT1, FLYWCH1, FMNL2, FMO1, FMO5, FMOD, FN1, FNBP1L, FNDC1, FOLR3, FOS, FOSL1, FOXA1, FOXB2, FOXD1, FOXE1, FOXN1, FOXQ1, FRAS1, FREM1, FRMD3, FRMD4B, FRMD8, FRY, FRZB, FSCN1, FST, FSTL3, FUCA1, FUT1, FUT2, FUT9, FZD4, FZD5, FZD9, G6PC3, GABBR1, GABRQ, GALK1, GALM, GALNT1, GALNT18, GALNT6, GAS1, GAS6, GAS7, GATA3, GATM, GBP6, GDE1, GDF15, GDPD1, GDPD5, GFOD1, GFPT2, GGT6, GID4, GIPC2, GJB2, GJB3, GJB5, GJB6, GLI3, GLIPR1, GLT8D1, GMCL1, GNA14, GNA15, GNAI1, GNB4, GNG4, GNRHR, GNS, GOLGA7B, GOLM2, GOLPH3L, GOLT1A, GOSR1, GPALPP1, GPAM, GPATCH1, GPC6, GPCPD1, GPD1L, GPHB5, GPR135, GPR153, GPR157, GPR160, GPR17, GPR176, GPR183, GPR45, GPR68, GPR84, GPRIN1, GPX1, GPX2, GPX4, GRAMD1C, GREM1, GRM4, GRP, GSDMB, GSDMC, GSE1, GTF2I, GUK1, GXYLT1, GXYLT2, HACD1, HADH, HADHB, HAPLN3, HBEGF, HCN2, HDX, HECW2, HEMK2, HEPH, HEPHL1, HES2, HID1, HIF1A, HIVEP1, HLCS, HLTF, HMGA2, HMGCS2, HNF1B, HNMT, HNRNPA0, HOXA13, HOXA5, HOXA6, HOXB6, HOXC11, HOXC8, HOXD11, HPGD, HPSE, HR, HRAS, HRH2, HS3ST3A1, HS3ST3B1, HSD17B11, HSD17B14, HSD17B2, HSD17B4, HSD17B7, HSDL1, HSDL2, HSPA4L, HTR2A, HTRA1, HTRA3, HYAL1, HYCC1, ICA1, ICA1L, ICAM2, ID4, IDH1, IER2, IER3, IFI16, IFI27L2, IFITM1, IFITM3, IFNAR2, IFNGR1, IFNL1, IFT20, IGF2BP2, IGFBP3, IGFBP6, IGFL2, IKZF2, IKZF3, IL10, IL17RE, IL18, IL1R2, IL1RAP, IL20RB, IL22RA1, IL24, IL27, IL32, IL33R, IL36B, IL36G, IL36RN, IL6, IL7R, ILDR1, IMPA2, IMPDH1, ING3, INHBA, INPP4A, INPP4B, INPP5A, INSR, INSYN2B, INTS14, IPPK, IQCB1, IQCF1, IRAG2, IRF2, IRX3, IRX4, ISLR, ISOC1, IST1, ITGA5, ITGA8, ITIH5, ITM2C, ITPKC, ITPR1, ITPR3, ITPRID2, ITPRIP, IVD, JAG1, JAG2, JARID2, JAZF1, JPH2, JTB, JUN, JUP, KANSL1L, KATNAL1, KATNB1, KCNC4, KCNG2, KCNIP3, KCNK1, KCNK10, KCNK6, KCNQ5, KCTD1, KCTD15, KCTD9, KDM7A, KDR, KIAA0232, KIAA0930, KIF26B, KIF5C, KIR2DL1, KIRREL1, KLC3, KLF10, KLF13, KLF14, KLF16, KLF4, KLF7, KLHDC7A, KLHL21, KLK1, KLK10, KLK11, KLK12, KLK13, KLK14, KLK5, KLK6, KLK7, KLRG2, KPTN, KRT1, KRT10, KRT14, KRT15, KRT16, KRT17, KRT2, KRT20, KRT31, KRT33A, KRT33B, KRT35, KRT36, KRT4, KRT5, KRT6A, KRT6B, KRT6C, KRT71, KRT72, KRT73, KRT74, KRT75, KRT76, KRT78, KRT79, KRT8, KRT81, KRT84, KRT9, KRTAP10-1, KRTAP10-3, KRTAP10-4, KRTAP12-4, KRTAP19-7, KRTAP19-8, KRTAP20-1, KRTAP21-2, KRTAP22-2, KRTAP7-1, KRTAP8-1, KRTDAP, KSR1, L1CAM, L3HYPDH, LAMA1, LAMA3, LAMC2, LAMP2, LAMP5, LAMTOR5, LARGE1, LARP1B, LARP7, LATS2, LCE3A, LCE3B, LCE3D, LCE3E, LCE5A, LDHA, LDHB, LDLR, LDLRAD3, LDLRAP1, LETM2, LGALS1, LHX1, LIMCH1, LIMD1, LIMK1, LIN7A, LIN7B, LIPE, LIPH, LMF2, LNX1, LONP2, LONRF1, LONRF3, LOX, LPGAT1, LRATD2, LRBA, LRIG1, LRIT2, LRP12, LRP5, LRRC15, LRRC37A3, LRRC38, LRRC49, LRRC75B, LRRC8A, LSM6, LTB4R, LTB4R2, LUZP1, LY6D, LY6G6C, LYNX1, LYPD2, LYPD3, LYPD5, LYPD6, LYPD6B, LYSMD4, MACF1, MACROD2, MACROH2A2, MADCAM1, MAF, MAFB, MAGEB6, MALL, MALT1, MAML3, MAMLD1, MAN1C1, MANSC1, MAOA, MAP3K20, MAP3K6, MAP4K3, MAP7D1, MAP7D3, MAPK10, MAPK12, MAPK7, MAPKAPK5, MAPKBP1, MARCHF1, MARCHF2, MARVELD2, MBP, MBTD1, MCCC1, MCCC2, ME3, MECOM, MED21, MED28, MEF2A, MEFV, METTL14, METTL8, MFAP2, MFAP3L, MFAP5, MFSD12, MFSD6, MFSD8, MGAT1, MGAT4A, MGAT5, MGST1, MGST2, MICAL3, MICALL1, MIDEAS, MINDY1, MINK1, MKRN1, MKRN3, MLH1, MLIP, MLLT6, MMP1, MMP10, MMP11, MMP12, MMP14, MMP15, MMP3, MN1, MOB1B, MOB3A, MOB3B, MON1B, MORC4, MPC2, MPP3, MPPED2, MRFAP1L1, MROH6, MRPL16, MRPL20, MRPS14, MRPS7, MSANTD3, MSI2, MSN, MSX2, MT1A, MT1B, MT1E, MT1F, MT1G, MT1H, MT1M, MT1X, MT2A, MTF2, MTHFD1L, MTMR4, MTSS1, MUC20, MUCL3, MXD1, MXRA7, MXRA8, MYC, MYO10, MYO19, MYO1B, MYO1G, MYO5A, MYO5B, MYO5C, MYO6, N4BP1, N4BP2L1, NAA10, NAALADL2, NAB1, NABP1, NAGA, NAGS, NAMPT, NARF, NAV1, NAV3, NBPF3, NBR1, NCK1, NCOA5, NCS1, NDEL1, NDNF, NDRG1, NEDD4L, NEK1, NEK4, NELL2, NF1, NFE2L3, NFIL3, NFYA, NFYB, NGLY1, NHLRC3, NIBAN2, NKPD1, NKX2-5, NLK, NLRP10, NLRX1, NNMT, NNT, NOCT, NOD1, NOD2, NOSTRIN, NPAS2, NPC1, NPHP4, NPRL2, NPW, NQO1, NR1D1, NR2F6, NR3C1, NR5A2, NRBF2, NRP2, NSF, NSMF, NSUN3, NSUN6, NSUN7, NT5C2, NTAN1, NTN1, NTN4, NUAK1, NUAK2, NUDT16, NUP210, NXN, NYNRIN, OAT, OAZ2, OCLN, OLFML2B, OLIG2, OOEP, OPN1SW, OR10R2, OR1D4, OR1D5, OR1L6, OR2T35, OR4D6, OR4N5, OR5B21, OR8I2, OR9A4, ORMDL3, OSMR, OSR2, OTOP2, OTOP3, OTULINL, OVGP1, OXR1, P2RY1, P2RY4, P2RY6, P4HA2, P4HA3, P4HTM, PACSIN3, PAEP, PAG1, PALLD, PAMR1, PANX1, PANX3, PAPLN, PAQR8, PARK7, PARM1, PARP12, PARP4, PATZ1, PBLD, PBRM1, PBX1, PBXIP1, PCBD1, PCCA, PCDH1, PCDH7, PCDHGC5, PCF11, PCMTD2, PCOLCE, PCSK5, PCTP, PCYT1A, PCYT2, PDCL3, PDE10A, PDE7B, PDGFD, PDIK1L, PDLIM2, PDLIM3, PDLIM4, PDLIM5, PDLIM7, PDP1, PDPN, PDZK1IP1, PDZRN3, PEBP1, PEPD, PER1, PERP, PET100, PEX19, PGBD5, PGLYRP3, PGLYRP4, PGPEP1, PGRMC2, PHC1, PHF8, PHLDA1, PHLDA2, PHOSPHO2, PHTF1, PHYH, PI15, PI3, PI4KB, PIGM, PIK3C2B, PIK3CD, PIK3R3, PITPNM2, PITPNM3, PITX1, PKIA, PKN1, PKP1, PKP3, PLA2G12A, PLA2G1B, PLA2G2E, PLA2G4E, PLAU, PLAUR, PLCB1, PLCB4, PLCE1, PLCH1, PLD1, PLD2, PLD6, PLEKHA3, PLEKHA6, PLEKHA7, PLEKHG1, PLEKHG3, PLEKHG6, PLEKHH1, PLIN3, PLK2, PLK3, PLLP, PLN, PLPP1, PLPP3, PLPP4, PLS1, PLS3, PLSCR3, PLSCR4, PLVAP, PLXDC2, PM20D1, PMEPA1, PML, PNLIPRP3, PNP, PNRC2, POC5, PODNL1, POGK, POLI, POLR1G, POLR2B, POLR3G, POSTN, PPARG, PPFIA3, PPFIBP2, PPIP5K2, PPM1H, PPM1J, PPP1R13L, PPP1R14C, PPP1R15A, PPP1R18, PPP1R37, PPP1R3C, PPP1R9A, PPP2R2C, PPP2R3A, PPP2R5B, PPP4R4, PRAG1, PRB2, PRDM1, PRDX2, PREPL, PREX2, PRICKLE1, PRKCA, PRKCD, PRNP, PRODH, PRR15, PRR15L, PRR9, PRRX1, PRRX2, PRSS27, PSCA, PSMG1, PSORS1C1, PSPC1, PTCRA, PTGER3, PTGFRN, PTGR1, PTGS1, PTHLH, PTK2, PTK7, PTMS, PTP4A1, PTP4A2, PTPN12, PTPRA, PTPRB, PTPRM, PTPRR, PTPRU, PTPRZ1, PVR, PXYLP1, QPCT, R3HDM4, RAB11FIP5, RAB15, RAB19, RAB24, RAB31, RAB38, RABGAP1L, RABGGTA, RAET1G, RAET1L, RALGAPA2, RALGDS, RALGPS1, RAP2B, RAP2C, RAPGEF2, RASEF, RASGRP3, RASSF2, RASSF6, RBBP4, RBBP7, RBM47, RBM8A, RBP1, RBPMS, RCAN1, RCN2, RCN3, RCOR1, RDH16, REPIN1, REPS2, RERE, RFXAP, RGL3, RGMA, RGS1, RGS20, RGS4, RGS5, RHBDF2, RHCG, RHOD, RHOG, RHOU, RHPN2, RIN1, RIOK1, RNASE2, RNASE3, RNASE7, RNASE8, RNASEL, RND3, RNF126, RNF128, RNF145, RNF157, RNF19B, RNF217, RNF222, RNH1, ROR2, RPIA, RPRD2, RPS6KA4, RPS6KA6, RPSA2, RPTN, RRAGC, RRAS, RREB1, RSPH14, RTKN, RTN4R, RUBCNL, RUNDC1, RUNDC3A, RUNX2, RUNX3, RWDD3, RYK, S100A10, S100A12, S100A14, S100A16, S100A2, S100A6, S100A7, S100A7A, S100A8, S100A9, S100P, S100Z, SACK1A, SACK1B, SACK1C, SACK1G, SACM1L, SACS, SAFB2, SAMD12, SAMD9, SAP18, SARM1, SAT2, SATB1, SATL1, SBNO2, SBSN, SCAP, SCCPDH, SCEL, SCIN, SCNN1B, SCNN1G, SCP2, SCUBE2, SDHC, SDR16C5, SDR9C7, SEC11A, SEC14L2, SEC22B, SELENBP1, SEMA5A, SEMA6A, SEPHS1, SEPTIN11, SEPTIN8, SERPINA3, SERPINB1, SERPINB13, SERPINB3, SERPINB4, SERPINB5, SERPINB7, SERPINE2, SESTD1, SETMAR, SFMBT1, SFN, SFRP1, SFRP2, SFRP4, SFT2D3, SGCD, SGIP1, SGK1, SGPL1, SH2D4A, SH3BGRL2, SH3BP5, SH3GL3, SH3PXD2A, SH3PXD2B, SH3RF1, SH3RF2, SH3YL1, SHANK2, SHB, SHISAL1, SHLD2, SHROOM1, SIDT1, SIK3, SIM2, SIRPA, SIRT1, SKAP2, SLAIN1, SLC10A6, SLC11A1, SLC12A2, SLC12A7, SLC13A5, SLC14A1, SLC16A1, SLC18A2, SLC19A2, SLC1A4, SLC20A1, SLC22A1, SLC22A15, SLC22A23, SLC22A3, SLC23A2, SLC24A2, SLC24A3, SLC25A38, SLC25A4, SLC25A43, SLC25A45, SLC27A2, SLC28A3, SLC29A3, SLC2A1, SLC2A10, SLC2A12, SLC2A9, SLC33A2, SLC35D4, SLC35E2B, SLC35F3, SLC37A1, SLC38A5, SLC38A8, SLC39A11, SLC39A13, SLC39A14, SLC3A2, SLC44A3, SLC44A4, SLC46A1, SLC47A2, SLC4A4, SLC5A1, SLC67A2, SLC6A17, SLC6A2, SLC6A9, SLC7A1, SLC7A5, SLC7A6OS, SLC9A2, SLC9A4, SLCO1B1, SLIT2, SLPI, SLTM, SMAD6, SMARCA5, SMARCE1, SMIM10, SMOX, SMTN, SNAI1, SNAI2, SNAPC5, SNAPIN, SNCG, SNX14, SNX24, SNX27, SNX31, SNX4, SOCS1, SOCS3, SORCS2, SORL1, SORT1, SOWAHB, SOX15, SOX4, SOX7, SOX9, SP7, SPAG16, SPATA20, SPATA6, SPATA7, SPCS1, SPDYC, SPECC1, SPHK1, SPICE1, SPIN3, SPINK1, SPINK5, SPOCK1, SPPL2C, SPRED2, SPRR1A, SPRR1B, SPRR2A, SPRR2B, SPRR2D, SPRR2E, SPRR2F, SPRR2G, SPSB1, SPTSSB, SRC, SRD5A1, SRF, SRI, SRP9, SSC5D, SSH3, ST3GAL4, ST3GAL5, ST3GAL6, ST6GALNAC5, STARD4, STARD5, STING1, STK17A, STK3, STK32A, STMN3, STON2, STOX2, STRIP2, STS, STXBP1, STXBP3, SUCLG2, SUCO, SULF1, SULF2, SULT2B1, SUMF1, SUN2, SUOX, SUSD1, SVIP, SYDE2, SYNRG, SYT16, SYTL2, SYTL4, TADA1, TADA3, TAF4B, TAF9B, TAGLN, TARS3, TAS2R3, TBC1D1, TBC1D2, TBC1D30, TBC1D8, TBC1D9, TBL3, TBX2, TBX3, TC2N, TCAIM, TCEAL1, TCP11L1, TCTN3, TEAD4, TENM2, TENM3, TENM4, TENT5B, TESC, TEX264, TFAP2A, TFAP2C, TFPT, TGFA, TGFB1, TGFB3, TGFBI, TGFBR3, TGFBR3L, TGM1, TGM3, TGOLN2, THBD, THBS2, THEM4, THRB, THYN1, TIA1, TICAM1, TIFA, TIGD1, TIGD2, TIGD5, TJP2, TJP3, TLCD2, TLCD4, TLE2, TLE5, TM4SF18, TM4SF19, TM6SF2, TM7SF2, TMBIM4, TMC4, TMC7, TMCO1, TMCO4, TMED4, TMED5, TMEM116, TMEM132A, TMEM135, TMEM139, TMEM150C, TMEM163, TMEM168, TMEM170A, TMEM171, TMEM178B, TMEM182, TMEM192, TMEM205, TMEM216, TMEM219, TMEM45A, TMEM45B, TMEM47, TMEM50B, TMEM51, TMEM62, TMEM63A, TMEM63C, TMEM65, TMEM97, TMPRSS11B, TMPRSS11D, TMPRSS11F, TMPRSS13, TMPRSS2, TMT1A, TNC, TNFAIP2, TNFAIP3, TNFAIP6, TNFRSF12A, TNFRSF13C, TNFRSF1A, TNFSF10, TNFSF15, TNFSF4, TNFSF9, TNNC1, TNNT1, TNNT2, TOM1, TOMM34, TOMM40L, TOR3A, TOX3, TP53AIP1, TPBG, TPD52L1, TPM1, TPM2, TPM4, TPRG1, TRAF3IP2, TRAK1, TRAK2, TREM1, TRHDE, TRIM2, TRIM24, TRIM29, TRIM33, TRIM38, TRIM65, TRIM7, TRMT10A, TRMT1L, TRPA1, TRPS1, TRPV3, TSGA10, TSLP, TSPAN12, TSPAN15, TSPAN6, TSPAN8, TSPYL5, TTC19, TTC39A, TTC39B, TTC8, TTC9C, TTLL11, TUBA4A, TUBB2A, TUBB6, TUSC3, TWIST1, TWIST2, TXNIP, TYMP, UBAP1, UBE2D4, UBE2E2, UBQLN3, UBXN2B, UCN2, UCP2, UFC1, UGGT2, UHMK1, ULBP2, ULK1, UNC93A, UNC93B1, UPK1A, UPK2, UPK3B, UPP1, UQCR10, USF1, USP11, USP21, USP3, USP43, USP46, UXS1, UXT, VDAC2, VEZF1, VGLL1, VHL, VPREB3, VPS13C, VPS45, VSIG10, VSIG10L, VSIG2, VSNL1, WBP1, WDFY2, WDR48, WDR53, WDR6, WFDC12, WFDC5, WFS1, WNT2B, WNT4, WSB2, XXYLT1, YBX3, YIF1A, YPEL3, YRDC, ZBED2, ZBTB10, ZBTB18, ZBTB20, ZBTB7C, ZC2HC1A, ZCCHC12, ZDHHC2, ZDHHC20, ZDHHC23, ZDHHC6, ZFHX3, ZFP14, ZFP30, ZFP36, ZFP62, ZFPM2, ZFYVE16, ZIC5, ZKSCAN2, ZMYM2, ZMYND11, ZMYND8, ZNF10, ZNF100, ZNF107, ZNF124, ZNF132, ZNF136, ZNF138, ZNF14, ZNF140, ZNF141, ZNF160, ZNF181, ZNF182, ZNF195, ZNF20, ZNF208, ZNF211, ZNF221, ZNF222, ZNF223, ZNF226, ZNF230, ZNF233, ZNF234, ZNF235, ZNF248, ZNF253, ZNF254, ZNF257, ZNF260, ZNF273, ZNF28, ZNF281, ZNF3, ZNF300, ZNF302, ZNF32, ZNF320, ZNF322, ZNF33A, ZNF33B, ZNF345, ZNF347, ZNF365, ZNF37A, ZNF398, ZNF404, ZNF41, ZNF420, ZNF429, ZNF43, ZNF430, ZNF431, ZNF433, ZNF436, ZNF439, ZNF44, ZNF440, ZNF443, ZNF45, ZNF461, ZNF468, ZNF469, ZNF479, ZNF480, ZNF484, ZNF485, ZNF486, ZNF487, ZNF490, ZNF491, ZNF492, ZNF493, ZNF503, ZNF506, ZNF507, ZNF512, ZNF516, ZNF518A, ZNF525, ZNF528, ZNF532, ZNF534, ZNF546, ZNF552, ZNF555, ZNF557, ZNF559, ZNF561, ZNF563, ZNF564, ZNF566, ZNF568, ZNF571, ZNF585A, ZNF585B, ZNF598, ZNF600, ZNF605, ZNF607, ZNF610, ZNF613, ZNF614, ZNF615, ZNF620, ZNF625, ZNF626, ZNF627, ZNF652, ZNF664, ZNF665, ZNF675, ZNF678, ZNF680, ZNF681, ZNF682, ZNF69, ZNF700, ZNF701, ZNF704, ZNF708, ZNF709, ZNF714, ZNF724, ZNF726, ZNF727, ZNF729, ZNF730, ZNF735, ZNF737, ZNF738, ZNF750, ZNF763, ZNF766, ZNF776, ZNF780A, ZNF780B, ZNF792, ZNF793, ZNF799, ZNF808, ZNF813, ZNF823, ZNF829, ZNF844, ZNF845, ZNF846, ZNF85, ZNF852, ZNF875, ZNF880, ZNF90, ZNF91, ZNF92, ZNF93, ZNF98, ZNF99, ZNG1F, ZNHIT6, ZNRF1, ZSCAN16, ZSCAN2, ZSCAN29, ZYX

Column: CJP2-8-279-s006.xlsx-S6A-Gene_symbol
Caption: Table S6. Transcription factors differentially expressed between pure SCC and non‐SD MIBC  Click here for additional data file
Genes (28): BCL11B, BHLHE40, BNC1, EGR1, FOSL1, HES2, HMGA2, HOXD11, IRX3, JUN, KLF10, KLF13, KLF16, KLF4, MAFB, MYC, NFIL3, PITX1, SNAI2, SOX15, SOX7, TEAD4, TFAP2A, TIGD1, TRPS1, TWIST1, ZFPM2, ZNF598

Column: CJP2-8-279-s006.xlsx-S6B-Gene_symbol
Caption: Table S6. Transcription factors differentially expressed between pure SCC and non‐SD MIBC  Click here for additional data file
Genes (92): BHLHE41, ELF3, FOXA1, FOXQ1, GATA3, HNF1B, HOXA13, IKZF2, IKZF3, IRF2, MECOM, PATZ1, POGK, PPARG, REPIN1, TBX2, TBX3, THYN1, TIGD2, ZFP14, ZFP30, ZFP62, ZNF100, ZNF124, ZNF132, ZNF136, ZNF14, ZNF181, ZNF195, ZNF20, ZNF222, ZNF223, ZNF230, ZNF233, ZNF248, ZNF253, ZNF254, ZNF257, ZNF273, ZNF28, ZNF320, ZNF41, ZNF420, ZNF429, ZNF43, ZNF430, ZNF439, ZNF440, ZNF443, ZNF461, ZNF486, ZNF492, ZNF493, ZNF506, ZNF518A, ZNF528, ZNF546, ZNF563, ZNF568, ZNF585A, ZNF585B, ZNF615, ZNF620, ZNF625, ZNF627, ZNF675, ZNF678, ZNF680, ZNF682, ZNF69, ZNF708, ZNF709, ZNF714, ZNF717, ZNF726, ZNF730, ZNF735, ZNF737, ZNF763, ZNF780B, ZNF792, ZNF793, ZNF799, ZNF844, ZNF85, ZNF90, ZNF91, ZNF92, ZNF93, ZNF98, ZNF99, ZSCAN16

Column: CJP2-8-279-s001.xlsx-Sheet1-Unnamed_1
Caption: lower in pure SCC compared to non‐SD samples (Figure 4 and supplementary material, Table **S4**)  Table S4. Genes with significant correlation between copy number and expression level  Click here for additional data file
Genes (15): ATP5MG, BCL3, CA11, CCDC9, HIVEP1, KDM1B, KPTN, MMP13, OXCT1, POLR1G, PPP1R18, SLC30A9, SOX2, TMEM143, WWTR1
